Gene lists read by software from the paper's tables and supplementary files (Rummagene). Names were converted to human gene symbols, whatever the organism studied; row order is not kept.

Genes (57): ANKRD55 BACH2 BCAR1 C1QTNF6 CAMSAP2 CCR5 CD226 CD69 CENPW COBL CPE CTLA4 CTSB CTSH DEXI FASLG FLI1 FUT2 GLIS3 GPR183 GSDMB ICOSLG IFIH1 IKZF1 IKZF4 IL10 IL27 IL2RA IL6R IL7R INS ITGB7 KLF3 LPIN3 NRP1 PGM1 PLGRKT PRKD2 PTGER4 PTPN2 PTPN22 RAD51B RBPJ RNLS SH2B3 SIRPG SKAP2 SLC1A2 STAT4 TAGAP TATDN3 TMEM175 TNFAIP3 TYK2 UBASH3A UMOD ZFP36L1
Column: EMS123940-supplement-Supplementary_Tables.xlsx-ST7-Unnamed_1
Caption: After quality filtering, 61,427 participants (**Supplementary Table 1**)

Genes (127): ABCB5 ADCY3 AFF3 AHI1 AKAP11 AMDHD1 ANKRD55 ARMH3 ATP6V1G3 BACH2 BCAR1 BCL2L11 BRD7 C1QTNF6 CCDC7 CCDC88B CCR5 CCR7 CD101 CD226 CD47 CD69 CDH1 CENPW CFAP119 CHRD CMTM7 COBL COLEC10 CPE CTLA4 CTSB CTSH CYB5D2 DARS1 DDX59 DEF6 DENND1B DEXI FADS2 FARP2 FASLG FCMR FLI1 FUT2 FYN GATA3 GLIS3 GPR183 GPR65 GSDMB ICOSLG IFIH1 IKZF1 IKZF3 IL27 IL2RA IL6R IL7R INS IRF4 ITGB7 JAZF1 KLF3 LEKR1 LMBR1L LRRC25 M6PR MAP3K14 MAPK3 MAPT MTF2 MTMR9 MYC NFKB1 NOTCH2 NR4A3 NR5A2 NRP1 PACSIN3 PGM1 PLEKHH2 PLGRKT PLXDC1 PROCR PRR15L PTGER4 PTPN2 PTPN22 RAD51B RASGRP1 RBPJ RGS1 RHOH RIN3 RNLS RPAP2 RPAP3 RSPO3 SANBR SH2B3 SIRPG SKAP2 SKI SLAMF7 SLC1A2 SMAD7 STAT4 TAGAP TAPBPL TATDN3 TBC1D4 TDRKH THEMIS TIMMDC1 TMEM175 TNFAIP3 TNFSF4 TOX TRAF1 TUFM TYK2 UBASH3A UBE2E3 UMOD ZFP36L1 ZMIZ1
Column: EMS123940-supplement-Supplementary_Tables.xlsx-ST8-Unnamed_1
Caption: After quality filtering, 61,427 participants (**Supplementary Table 1**)

Genes (32): AKAP11 CFAP410 COBL DEMA1 DUSP16 FARP2 FCMR FUT2 GATA3 GPR183 GPR65 GSDMB IFIH1 IKZF1 IL27 IL7R ITGB7 LRRC7 LRRC71 LYN MAPK3 MMEL1 MYC NADSYN1 NRP1 PLEKHH2 PLGRKT PRR15L SANBR SMYD2 TNFSF4 TUFM
Column: EMS123940-supplement-Supplementary_Tables.xlsx-ST9-Unnamed_2
Caption: After quality filtering, 61,427 participants (**Supplementary Table 1**)

Genes (9): CCR5 CTLA4 CTSH FUT2 IFIH1 PTPN22 SH2B3 TYK2 UBASH3A
Column: EMS123940-supplement-Supplementary_Tables.xlsx-ST13-Unnamed_3; EMS123940-supplement-Supplementary_Tables.xlsx-ST13-Unnamed_24; EMS123940-supplement-Supplementary_Tables.xlsx-ST13-Unnamed_25
Caption: After quality filtering, 61,427 participants (**Supplementary Table 1**)

Genes (50): AP2S1 AP4B1 CD28 CXCR6 DGKQ EGR1 EPOR FOS GALT GH1 HLA-DRB1 ICAM1 IFNAR2 IFNB1 IFNG IL10 IL12B IL12RB1 IL12RB2 IL19 IL2 IL23A IL23R IL2RA IL2RB IL2RG IL6R IL6ST IL7R INS IRF1 IRF4 JAK1 JAK2 JAK3 LCK MAPK3 NFKB1 PTPN22 RGS1 SOCS1 SOCS3 STAT1 STAT3 STAT4 STAT5A STAT5B SUGT1 TYK2 UBA52
Column: EMS123940-supplement-Supplementary_Tables.xlsx-ST16-Supplementary_Table_16_-_Results_from_Priority_Index_Pi_analysis_showing_genes_most_likely_to_be_affecting_type_1_diabetes_risk
Caption: After quality filtering, 61,427 participants (**Supplementary Table 1**)

Paper: PMC8273124
